Paper: PMC10806268 (part 143 of 167)
Source: Rummagene, which extracts columns of genes from supplementary tables. Genes are given as human symbols even where the study used another organism, and not in the table's order.

Column: mmc5.xlsx-h_all_v2022_1_Hs_symbols-Unnamed_836
Genes (190): ABRAXAS1, ACOD1, ADAMTS1, ADIPOR2, AEN, AHNAK, ANAPC7, AP2A2, ARG1, ARID4A, ATP13A3, ATP5F1B, ATP6V1B1, ATP7A, BBS4, BCL3, BCR, C2CD2L, CACNA2D4, CALM3, CAPRIN2, CASP1, CASP3, CCAR2, CCNA1, CD40, CDK5RAP3, CELA2A, CERCAM, CHDH, CHST8, CNOT4, CTU1, CX3CL1, DCLRE1C, DDIT4, DEK, DEPDC5, DNAH7, EIF4A3, EIF4ENIF1, ENPP1, EPM2A, ESRP2, EXOC3L2, FAM20A, FAM234A, FASTKD1, FBXO38, FGF18, FUZ, GJC2, GMNN, GPR143, H2BC4, HES4, HGFAC, HLA-B, HPS4, IPO11, ITCH, JAGN1, JAM2, KBTBD8, KCNK1, KISS1R, KRT6A, LGALS3, LIMA1, LRSAM1, LYN, MACROH2A2, MAPKAPK2, MCM8, MCOLN1, MET, METTL16, MFSD2A, MKI67, MLF1, MLLT6, MMP17, MMP9, MRPL2, MSX2, MT-ATP8, MT-CO3, MT3, MYF6, MYOZ1, N4BP1, NDN, NELFA, NEUROG1, NEUROG2, NFE2L2, NGLY1, NKX3-1, NLGN2, NOTCH2, NR1D1, NRARP, NRIP2, NRXN2, NSMCE4A, NUP155, OPRK1, OR10AC1, OR52N5, ORAI1, P2RX1, P2RX4, PAK2, PAPOLB, PARD6B, PDE4B, PI4KB, PIAS4, PIK3CD, PIP4K2C, PLCG2, PNN, POLB, PPARG, PPP2R1A, PRNP, PRR7, PSEN1, PTCH1, PTCH2, QARS1, RAB23, RB1, RBM4, RELA, RHEX, RIOK3, RIPOR2, ROCK1, RPL38, RPL41, RYR3, SACK1D, SCNN1B, SDHAF3, SELE, SGPL1, SKIL, SLC25A28, SLC25A31, SLC6A3, SLC6A5, SMAD3, SMARCD1, SNX6, SOX4, SOX6, SOX9, TAFA1, TAOK3, TAS2R16, TBXT, TGFB1, THBS1, TNFAIP3, TNN, TNR, TPM4, TRIP4, TSC1, TUBB6, UBE2B, UBE2L6, UBE2N, UBE3A, UCHL1, UCN, UGGT1, UGT2B28, UNG, UQCC2, USH2A, VEGFA, VIPR1, WNT11, XRN1, YBX3, ZAP70, ZEB1, ZNF324B

Column: mmc5.xlsx-h_all_v2022_1_Hs_symbols-Unnamed_837
Genes (189): ACRBP, ADAMTS5, ADGRV1, AIMP1, AKAP12, ARG2, ARHGAP22, ARID4A, ASCL1, ATOX1, ATP10A, ATP6V0A4, ATP6V1B2, BATF3, BGLAP, BOK, CAPN3, CASP3, CCAR2, CCNB1, CD200, CD40LG, CD74, CEACAM1, CHMP5, CLEC7A, CNTN5, COQ9, CORO1B, CSTPP1, CTNNBL1, DCUN1D1, DDRGK1, DERL1, DIAPH3, DLL4, DOCK8, DUSP22, EBAG9, EGFL7, EIF2S2, EPHA10, EXOSC5, FAM3A, FBXL17, FGF17, FHOD3, FKBPL, FOXO4, FTO, GALNT17, GLP2R, GPR174, H2BC21, HDAC4, HES5, HHIP, HLA-C, IL18R1, IMPDH2, KCNK2, KLF11, KLF16, KLHL15, KRT6B, LAPTM4B, LGALS4, LONP2, LY6G6D, MAB21L1, MAD1L1, MAEL, MAF, MAML1, MAP1S, MBTD1, MCU, MGME1, MGMT, MLH1, MMP12, MMP19, MRPL4, MRPL43, MT-CO2, MT-ND1, MT-ND3, MT3, NARS2, NCOA1, NDFIP1, NDRG4, NEUROD6, NFATC1, NFKBIA, NHERF1, NMB, NOTCH1, NOTCH3, NR0B2, NR1H2, OPRD1, OPRL1, OR1D4, OR2A25, OR52N2, OTOF, OTULINL, OVOL2, P2RX5, P2RX7, PAK3, PANK2, PAPSS2, PARD6G, PDGFRB, PDPK1, PDZK1, PIK3R1, PINK1, PIP4K2A, PIP4P1, PLBD1, PLD1, PLXNA3, PMFBP1, POLR2D, POU1F1, PPEF2, PRKCA, PRRT1, PSEN1, PSEN2, PTGDR, PTPN11, RAB3A, RBBP4, RELA, RENBP, RET, RGL2, RIMBP3B, RNF128, ROPN1, RP1, RPF2, RPL36A, RPL39, RPLP1, RPS27L, RUBCN, S100A6, SCARA3, SEC16B, SEC24C, SELP, SMARCD2, SORT1, SOX10, STMN3, SUMO1, TAF10, TF, TGFB2, THY1, TNFRSF1B, TOP2B, TPR, TRIL, TSLP, TUBB6, TWF1, TYROBP, UBASH3B, UBR5, UGT8, UNG, VEGFA, VEGFB, WDR45B, WNT1, XDH, YTHDF2, ZDHHC2, ZFHX3, ZFP36, ZNF335, ZNF598, ZYG11B

Column: mmc5.xlsx-h_all_v2022_1_Hs_symbols-Unnamed_838
Genes (196): ACTA2, ACTN4, ADGRE3, AFAP1L2, ANGPT4, ANO7, ARL8B, ASCL3, ATP6V0C, ATP8B2, ATR, BANF1, BBS4, BCL10, BCL7C, BEX4, CALML5, CASP2, CASP8, CASR, CBFB, CCNA1, CCNB1IP1, CD44, CD74, CDK5RAP1, CDNF, CHMP6, CHP2, CIAPIN1, CITED1, DAZAP2, DEK, DIRAS2, DUS3L, E2F7, ECHDC3, EIF5A2, ENY2, FASTKD3, FCHSD2, FGF16, GCC2, GRHL3, H2BC13, H3C13, HAP1, HDAC9, HLA-DMA, HMCN1, HRNR, JMJD4, KCNAB2, KCNK3, KDM2B, KIF17, KIF2B, KLF16, KLK14, KMO, KRT1, KRT7, LACRT, LEF1, LGALS8, LPCAT1, LRRC52, MAB21L1, MADCAM1, MAG, MAK, MAP1LC3B, MAP3K11, MGST1, MIF4GD, MLH1, MMP12, MMP14, MON1A, MPV17L2, MT-ND2, MTHFD1, MTNR1B, MYD88, MYO6, NABP1, NCKIPSD, NELL2, NFATC2, NFKBIB, NLK, NMBR, NMD3, NOTCH2, NOVA2, NR1H2, NR2C1, NR2F1, OPRK1, OPRM1, OR13J1, OR52E6, P2RX7, P2RY1, PALM, PAPSS1, PARP9, PCID2, PDE4D, PHF23, PITPNA, PITX3, PLA2G2F, PLEC, POLA1, POLR2G, POU4F2, PPT1, PRDM16, PRRX1, PSMA3, PTGER1, RAB3B, RAB3IL1, RAB8B, RAB9B, RAPH1, RBBP4, RBBP5, REN, RERG, RFX3, RHOA, RNASE1, RPL41, RPLP0, RPS2, RPS3, RRN3, SBF1, SCN1A, SCNN1A, SEL1L2, SEMA3F, SFMBT1, SGSH, SH3TC2, SLC17A9, SLC22A8, SLC4A9, SLC9A1, SLIT2, SMARCD3, SMOC2, SMPD1, SNCAIP, SNX6, SOST, SOX11, SP5, SPSB3, SRI, SRPX, STAM, STX7, SYT7, TAF3, TBL1XR1, TBX1, TENT5A, TGFB3, TGFBRAP1, TIAM1, TMEM183A, TMX2, TMX3, TOX, TP53, TRIM27, UCN, UPF1, UPK3A, UPP1, USP1, USP5, VANGL2, VAPA, VEGFB, VEGFC, VPS13C, WNT2, XPC, XRCC3, ZC3H12A, ZNF16, ZNF823

Column: mmc5.xlsx-h_all_v2022_1_Hs_symbols-Unnamed_839
Genes (195): ACBD4, ACSL5, ACTB, ALG1L2, ANKRD7, ANXA9, ARHGAP22, ARHGEF4, ASCL2, ATP10D, ATP5IF1, B2M, BBS7, BCL7B, BRSK1, CACNA1H, CAMK2D, CARMIL1, CASP3, CASP4, CASP6, CASP9, CAV1, CCND2, CD151, CD47, CD81, CD84, CD9, CHAC1, CHMP6, CLRN1, COL27A1, COX5A, CPTP, CREB3L1, DCAF11, DDX46, DEFB125, DHDDS, DPH3, DRC9, EIF2AK4, ENY2, F2RL3, FBXO48, FEZ1, FKBP6, FOXO4, FSD1, GPR65, GRIPAP1, HDAC10, HLA-DMB, IFNA1, INO80D, INPP5K, IPO13, IQGAP1, JCAD, KCNMA1, KLK12, KRT6A, KRT8, KRTAP8-1, LEFTY2, LGALS9, LONP1, MAGEA2, MAP3K6, MARK1, MC2R, MGARP, MICB, MNT, MOV10L1, MSMO1, MST1, MT-ND4, MTHFR, MUC1, MYC, MYOD1, NAA15, NDUFA13, NELFE, NEO1, NEUROD6, NFIA, NGF, NKX3-2, NOS2, NOTCH3, NPTX1, NR2F2, NUB1, NUMB, OBSCN, OPRL1, OR52E8, ORM1, OSBPL2, OTUD4, P2RY1, P2RY4, PARD6B, PCSK1, PDGFA, PEDS1, PIGA, PIGM, PKM, PLA2G1B, PLP1, PLSCR3, POLD1, POU2F1, PPARA, PPIA, PPP1R3B, PRDM15, PRKAG2, PRKCD, PSMC3, PTGER2, PTPRC, PZP, RABIF, RAP1A, RASGRF1, RBBP7, RENBP, RLN2, RNASE2, RPL36A, RPLP1, RPS3, RPS6KA2, RPUSD4, SCN1B, SCNN1B, SEC13, SEMG1, SEPTIN4, SHB, SHISA8, SIGIRR, SLC1A3, SLC25A18, SLC2A10, SLC45A1, SLC4A10, SMAD1, SMARCA5, SMARCE1, SMYD2, SNAI2, SNCA, SOX15, SOX6, SREBF2, ST8SIA1, SYS1, TAFAZZIN, TARM1, TCEAL7, TIMP1, TMCO1, TMED5, TMEM63A, TNMD, TP73, TPT1, TRIM27, TRIM41, TRIM56, TRPC6, TRPV1, UBE2J1, UFD1, UPF3B, USH2A, UVRAG, VEGFC, VIL1, VPS37B, WDR18, WNT5A, YTHDF2, ZAP70, ZBTB16, ZDHHC2, ZFHX3, ZFP91, ZNF662

Column: mmc5.xlsx-h_all_v2022_1_Hs_symbols-Unnamed_840
Genes (193): ANAPC11, ANTXR1, ARID1A, ARPC5L, ARRB1, ATP1A1, ATXN7L3, BARD1, BCL3, BIRC7, C21orf91, C3, CACNA1C, CASK, CASP7, CD14, CD200, CDC5L, CDK5R2, CELF4, CEP290, CITED1, CLIP1, CLRN1, CMPK1, CNOT2, CNOT8, COPZ2, CPN2, CPSF2, CUL5, DCP1A, DOC2B, DRC7, ECSCR, EIF2B4, EMILIN2, ENO4, ENPP2, FAM53B, FOXL2, FSTL1, GAL, GALR3, GAN, GJD2, GLIS2, GP6, GPRASP3, GTF2IRD2B, H2AC19, HAUS3, HELB, HERC2, HGS, HLA-DOA, HMGCLL1, HSP90B1, IFNA10, IFT20, IGFL4, ITCH, JAM3, KCNH6, KCNK16, KCNK4, KCNMB1, KHSRP, KIF13A, KL, KRT16, KRT9, LACRT, LAPTM4A, LEPROT, LIN28A, MACO1, MAGEA3, MARK3, MIER2, MIF, MLLT3, MN1, MRPS7, MSX1, MT-ND5, MTIF2, MTUS1, MUTYH, MYD88, MYO1C, MYOG, MYOZ1, NDST4, NEUROD4, NEUROG3, NFATC3, NKX3-1, NOTCH4, NRP1, OPRM1, OR13C2, OR2B8, OR52E4, ORM2, P2RY4, P2RY6, PARP11, PHAX, PIGC, PKMYT1, PLA2G2A, PLA2G7, PLAG1, PLEKHF2, PLP2, PLPPR3, POLD2, PPP1R14D, PPP1R15B, PPP1R9B, PRDM16, PRKAA1, PSEN1, PSG9, PSRC1, PTGER4, QARS1, RAB6B, RAC2, RAPGEF2, RARA, RASGRF2, RBBP7, RBBP8, RELL1, RGS2, RHEB, RNASE3, RPLP0, RPLP2, RSU1, RTN4R, SC5D, SCGB1A1, SCN2A, SCNN1D, SEMA4C, SEMG2, SHH, SHROOM3, SIPA1, SLC11A2, SLC22A14, SLC35B3, SLC45A4, SMAD2, SNAP91, SNX9, SOCS1, SOCS5, SOD1, SON, SOX14, SP3, SRF, SYTL4, TBX2, TESPA1, TH, TIMP2, TRIL, TRIM47, TRIM49D1, TUT7, UBE2J1, UGT1A1, UGT2A3, UPF1, UPF3A, UVRAG, VCP, VIL1, VIM, VPS54, WDR83, WNT1, WNT7A, XAB2, XRN1, YBX3, YOD1, ZNF821

Column: mmc5.xlsx-h_all_v2022_1_Hs_symbols-Unnamed_841
Genes (198): ABHD5, ACE2, ADCK2, ADGRG7, ADIPOQ, AGMAT, AIP, AMBRA1, ARHGAP12, ARHGAP32, ARHGAP44, ATP5F1C, ATP6V1C1, ATXN7L3, BMP2, BMP4, BRD2, BRD7, BTRC, CACNB4, CARS2, CASP6, CAV3, CCN3, CD300LB, CD68, CEACAM1, CHMP6, CLDN18, CNOT3, COQ6, CREBZF, CRTC3, CTRB2, CXCL9, DOC2A, DTNBP1, DUSP22, EIF2B3, EMC4, ENC1, EZR, FASTKD1, FBXL18, FBXO38, FEZF1, FOXL2, FOXO4, FUZ, FXR1, GADD45B, GNPAT, GORASP1, GPR15LG, GPR173, GUF1, H2AC25, HDAC3, HIP1R, HLA-DOB, HYAL3, IFNA13, IFNK, IL17D, IL17RD, IL23A, KCNN1, KCTD17, KIF18A, KLK14, KLRC4, KPNA7, KRT10, KRT20, LIPT2, LRFN1, MAFB, MAGEC2, MAN1A1, MARS1, MNAT1, MRPL12, MSN, MSX1, MSX2, MT-ND1, MT-ND6, MUL1, MYBL2, MYO5A, NAPRT, NCAPG2, NEUROD1, NFATC4, NKD1, NMI, NODAL, NR1H2, NRCAM, NUP93, OAZ3, OR1D2, OR1L6, OR52E5, OSM, P2RY6, PDE5A, PDGFA, PDGFRA, PEX1, PLA2G3, PLA2G4A, PLEKHG5, PLXNA1, POLE, PPARD, PPP1R12A, PPP1R9B, PRDM15, PRDM9, PRKN, PSEN2, PSMA7, PSRC1, PTGFR, RAD1, RAF1, RALA, RALGDS, RARB, RBP4, RGS2, RNASE4, RNF130, RNF186, ROCK1, RPLP1, RSPH1, RTEL1, RYK, S100A8, SCD, SCD5, SCN2B, SCX, SELL, SEMA4A, SENP2, SHLD2, SIGLEC16, SLC22A13, SLC38A7, SLC4A10, SLC4A11, SLC7A5, SLITRK6, SMAD1, SMAD3, SMOC2, SMPD3, SOD1, SORL1, SOX2, SPARCL1, SPMIP6, STAT1, STEAP4, SYNGR3, TBC1D5, TBX5, TCHH, TELO2, THBS1, TIGAR, TIMP3, TMEM161A, TNFSF11, TOMM70, TRAF2, TRAF7, TRIM25, TRIO, TRNT1, TSC2, TUBA1C, TUBA8, TXNL1, UBXN6, UXT, VASP, VTN, WAS, WDFY1, WNK1, WNT10B, WNT3, XDH, ZNF280C

Column: mmc5.xlsx-h_all_v2022_1_Hs_symbols-Unnamed_842
Genes (195): ACBD7, ACVR1B, ADAM12, ADGRV1, ADTRP, AICDA, APH1A, ASCL1, ATF1, BCCIP, BCL2, BCL3, BMI1, BMP5, C14orf93, C1QTNF12, CACNB4, CACNG8, CALCA, CAPG, CASP8, CASR, CAV3, CCDC88C, CCND3, CDK12, CDK5R1, CHD7, CITED1, CLEC2A, CLSTN3, CNOT4, COX11, CRIPT, CTDSP1, CYRIB, DDIT4, DDX4, DEFB132, DTWD1, DYNC2H1, EDEM1, EIF2B2, ELOVL7, ELP1, EPB41L5, FBXO31, FEM1A, FUCA1, FZD5, HAPLN2, HDAC9, HLA-DPA1, HOMEZ, IFNA14, IFT88, IQSEC1, IRF7, IST1, JAGN1, KCMF1, KCNN4, KIRREL1, KRT12, L2HGDH, LAX1, LCOR, LGR5, MAFA, MAP1B, MAP3K12, MCU, MNT, MRPL24, MRPS12, MS4A3, MST1, MT-ND2, MT3, MTA1, MTTP, MYC, MYO1C, MYOD1, NDFIP1, NDRG4, NF1, NFE2, NME5, NOD2, NOP2, NR1H4, NR3C2, NRL, NSD2, OASL, OR1F1, OR56A3, OR5C1, OTX2, PAX2, PCDH12, PCGF6, PCSK5, PDE4D, PDPK1, PEX6, PIGH, PLA2G3, PLA2G5, PLA2G6, PLAAT1, PLCG1, PLVAP, PLXNA2, PNP, POGLUT1, POLE2, PPARG, PPIA, PRKCG, RAD18, RAE1, RAG1, RANBP1, RARA, RASA1, RBM19, RBM3, RIPK1, RNASE6, RNF125, RPL5, RPLP2, S100A1, S100A9, SCCPDH, SCN3A, SCN5A, SCNN1G, SELP, SERPINE1, SFRP1, SHANK1, SHMT1, SINHCAF, SLC11A1, SLC35H1, SLC38A1, SMAD2, SMAD4, SMYD2, SOS1, SOX9, SPATA22, SPINT1, SRL, STAT3, STC2, SYAP1, SYNGR2, TAC1, TBX6, TCHP, TENM2, THBS2, THOC1, THRA, TIMM29, TIMP4, TRIM11, TRIP13, TRPC4, TSC1, TSG101, TTYH1, TTYH2, TUBA1C, UBE4A, UGT1A10, UMODL1, USF1, USP25, VCL, VCP, VPS37B, VPS54, VSIR, WARS1, WNT1, WNT4, WNT5A, XBP1, ZSCAN31, ZYG11B

Column: mmc5.xlsx-h_all_v2022_1_Hs_symbols-Unnamed_843
Genes (197): ABHD5, ACHE, ACTG1, AFF3, AIMP2, ANKS1B, AP5Z1, ARID5B, ASPN, ATF3, ATF4, ATP1A2, ATP8A2, AVPR1B, BHLHA9, BRCA1, BRPF1, CACNG7, CAD, CAPN2, CAPRIN2, CASR, CASS4, CCL19, CCNL1, CD81, CDK16, CLEC12B, CLTRN, COL18A1, CYP7B1, DHX33, DMRT3, DSCAML1, EFL1, EIF2B5, ELOVL5, ENOSF1, FBXO44, FMN2, FRMPD4, GADD45B, GARIN1B, GJD2, GPRC5B, GRIA1, HIF1AN, HLA-DPB1, HS3ST6, IFNA16, IRF2BPL, IYD, KCNK5, KCNQ1, KIRREL2, KISS1R, KLF13, KRT13, LAPTM5, LATS1, LHX8, LHX9, LOXL1, LRRC4C, MAPT, MAT1A, MED1, MINK1, MOS, MRPL12, MSN, MT-ND2, MT-ND3, MTF1, MTNR1B, MUC1, MYC, MYOC, NFE2L1, NIPA2, NLGN3, NLRC5, NOD2, NONO, NOTCH1, NPPC, NR1H4, NRTN, OFD1, OR1K1, OR2C1, OR56A5, OR6A2, OXT, P2RY12, PAK1, PANK2, PARP9, PAX6, PCNA, PDE8A, PDGFRB, PEX7, PICK1, PIK3C2A, PINK1, PIP4K2C, PLAGL2, PLCZ1, PLIN5, PLXNA1, PLXNB1, POLG, POU3F3, PPFIA1, PPM1B, PPP1R1B, PRAMEF6, PTPN11, RAE1, RALB, RANBP2, RARG, RASIP1, RB1, RB1CC1, RC3H2, REL, RHOU, RNASEL, RNF122, RNF185, ROBO1, ROPN1L, RPL11, RPS2, RUNX1, S100A10, S100A8, SAV1, SCD5, SCN4A, SDCBP, SERPING1, SFXN1, SIRT7, SLC25A11, SLC35B3, SMAD4, SMAD6, SNX16, SOCS1, SOX15, SOX17, SOX9, SPHK1, SRGAP2C, STAU1, STRA6, SV2B, SYNGR1, SYT7, TACR1, TBC1D17, TBX15, TCL1A, THRB, TIMP1, TMED7, TMEM175, TNFRSF12A, TNFSF14, TRAM2, TRIM8, TRIP11, TRIP12, TRPC7, TSC1, TTLL7, TWIST1, UGT1A8, USP36, USP5, VAV1, VDAC1, VDR, VPS11, WNT2, WNT3A, WNT5A, WNT7A, WRN, YBX3, ZAP70, ZFAND2A, ZNF202, ZNF692

Column: mmc5.xlsx-h_all_v2022_1_Hs_symbols-Unnamed_844
Genes (194): ABHD4, ACAT2, AGBL4, AIMP2, ALX4, ANAPC16, ANXA9, APOBEC3G, ARRB2, ASAP1, ATF3, ATF4, ATP1A3, ATP5F1B, ATXN7, BCL10, BOLL, C2CD4B, CAB39, CACNG6, CALR, CAMK1D, CAPN3, CARD18, CASP9, CBL, CCNE1, CD36, CD99L2, CFAP91, CHMP3, CLIP4, CNBP, CYREN, DHFR, DHX37, ELOVL6, ELOVL7, ENGASE, ENPP3, FCER1A, FOXO4, FZD5, GJA10, GOLT1B, GPR137B, GSKIP, HDAC4, HGS, HLA-DQA1, HMGA2, IDNK, IFNA17, IL17RC, ITSN2, KCNAB2, KCNQ2, KIF9, KLHL12, KRT14, KRTAP20-2, LEPROT, LIME1, LIMS2, LPL, LRRK1, LRSAM1, LRTM2, LZTS3, MAGEE1, MAGEL2, MAGT1, MAX, MCTP1, MFF, MNT, MRE11, MRNIP, MRPS12, MRPS35, MRS2, MT-ND4, MTMR12, MTNR1B, MUC1, MUC4, MYD88, MYOC, NBL1, NCLN, NEURL1, NFE2L2, NKX1-2, NOTCH1, NOTCH2, NPR2, NSD1, NTF3, NUP107, NUP205, OFD1, OR10A6, OR2A5, OR3A1, OTUD7B, OXTR, PDE3B, PDGFRA, PEX10, PGAP1, PIK3C2B, PLA2G12B, PLCB2, PLEKHM1, PLXNA2, PLXNB3, POLR2A, PPP3CA, PRM3, PSKH1, PSMD13, RANGAP1, RBM8A, RBP4, RELA, RELB, RGN, RIMS2, RNF43, ROCK1, ROCK2, RPL37, RPRD1B, RPS3, S100A9, S1PR4, SCN4B, SDC1, SELENOS, SEMA5B, SFPQ, SFRP2, SFXN5, SH3GLB1, SLA2, SLC1A1, SLC35H1, SLC4A4, SMAD7, SPAST, SPATA9, SPINK1, SQSTM1, SRF, ST3GAL1, ST8SIA2, STAB2, STC1, STC2, STK26, TADA2B, TAOK2, TBC1D24, TBX1, TBX3, TEAD2, TIMP1, TIMP2, TMBIM1, TMEM163, TNFSF9, TRIM37, TRIM67, TTPA, TWIST1, TXN, UAP1L1, UBAP1, UGT1A7, ULK4, UNK, URM1, UTP3, VAMP3, VDR, VEGFA, VPS25, WNT10B, WNT3, WT1, XDH, ZC3H14, ZDHHC18, ZNF416

Column: mmc5.xlsx-h_all_v2022_1_Hs_symbols-Unnamed_845
Genes (192): AASDHPPT, ABCA13, ABCG4, ACCSL, ACTL6B, ACTN2, ADGRE5, ADTRP, AGBL5, ASNS, ASPHD2, ATCAY, ATF4, ATP23, ATP6V0A4, ATP7A, BEND3, BET1L, BLOC1S4, BMP7, BRCA2, BSX, C1QTNF12, C5AR1, CABP4, CAPN14, CAPN6, CCDC47, CCL11, CCNB1, CCT6A, CDC25C, CERK, CIAO1, CNOT12, CNTN2, CYRIA, DCTPP1, DEF6, DENND1A, DGLUCY, DHX58, EIF4A3, GALR2, GDF15, GHRL, GNL3L, HAVCR2, HDGFL3, HERPUD1, HIF3A, HLA-DQA2, HM13, HNF1A, HYAL2, IFNA2, IL17RD, IL38, INIP, INO80, JAM3, KCNK6, KCNQ3, KLHL22, KPNA4, KRT15, LARP7, LAX1, LCN1, LONRF1, LPCAT1, LPO, LRBA, MAFG, MAP3K20, MARCHF7, MAT2A, MC1R, MECR, MICALL2, MMP2, MOB3B, MRE11, MRPL47, MT-ND4L, MX2, MXI1, MYH11, MYH14, NAGK, NAIP, NCBP1, NCK1, NCK2, NFE2L2, NFIB, NPM1, NPRL3, NPY, NR0B2, NR4A3, NRARP, NRCAM, NTF4, OR3A2, OR4X1, OTOA, P2RX3, PAM16, PARP16, PARPBP, PCBP4, PCOLCE, PDCD5, PDGFA, PDPK1, PEX12, PIK3C2G, PLCB3, PLXNB1, POLR2B, PPP1R3F, PRAMEF14, PRDM11, PRR5L, PSMA1, PTK2, RAB29, RAD21, RAP1A, RAP1GAP, RBP4, RELB, REST, RIPK2, RNF135, ROBO1, ROBO4, RORA, RPN1, RPS3, RPS3A, RSAD2, S100A10, SCN5A, SEMA4A, SEMA7A, SFRP2, SFRP5, SLC1A2, SLC24A3, SLC39A7, SLC41A2, SMAD5, SNAP29, SPATA16, SRC, SRR, SSNA1, STIM1, STX8, TADA2B, TAF10, TBL1X, THADA, TIMP2, TIMP3, TMEM107, TNF, TPPP3, TRIM37, TRIM7, TRPV4, TUT7, TVP23B, TXN, UGT1A6, USE1, VEGFA, VHL, VIL1, VMP1, VPS35, WDR73, WNT11, WNT5A, XPA, YES1, ZNF16, ZNF282, ZNF446, ZNF628

Column: mmc5.xlsx-h_all_v2022_1_Hs_symbols-Unnamed_846
Genes (192): ABCG2, ACVR1, ADTRP, ANO7, ANXA9, APOLD1, ARHGEF5, ASB2, ATF1, ATF4, ATP12A, ATP2B1, ATP2B2, BBS4, BCL10, BCL11B, BECN2, BICD1, BMPR1B, BRAF, BRCA1, BUB3, C3, CALHM2, CALY, CAMK1, CAMK1G, CAMK2D, CAPZA1, CARD11, CARD18, CCL3L3, CCNF, CD177, CD38, CD74, CDC42, CEP19, CHMP1B, CLMP, CTNNBIP1, CXCL12, DEFB135, DGAT2, DLL4, DNAJC27, DUOX1, FADD, FBXO38, GALR2, GATB, GBP7, GCNA, GDPGP1, GFM1, GPRC5B, GUF1, HCAR3, HLA-DQB1, HNF1B, HPS3, HPS6, IFNA21, IKZF4, ITCH, ITLN1, KCNQ3, KCNS1, KIAA1614, KLHL6, KRT16, LATS1, LCOR, LDLR, LDLRAD4, LIN28A, LMO1, MAGI2, MAP10, MASTL, MATK, MCL1, MMP3, MT-ND5, MYB, MYBPC3, MYD88, NCK1, NDEL1, NDP, NDUFAF1, NECAB3, NFIC, NKAP, NOTCH2, NUCLEOLIN, ODAM, ORMDL3, OXTR, P2RX7, PANK2, PBK, PDCL, PDGFRB, PECAM1, PEX13, PHF6, PIK3C3, PKDCC, PLCB4, PLPP6, PLXNB3, POLR2C, POU3F2, PPM1D, PPP2R3C, PRKCA, PRR5L, PRSS12, PTCH2, PTGES2, PTGS2, RAD18, RAD51, RAP1GDS1, RAPGEFL1, RASIP1, RASL10B, RBSN, RCVRN, RECQL5, RET, REXO4, RGS2, RNASE7, RNF111, RNF170, RNF20, RNF213, ROBO2, RPL5, RPN2, RPS23, RPS4X, RPS6KA1, S100A12, SCN7A, SCX, SFRP1, SHROOM4, SIRT7, SKOR1, SLC12A5, SLC17A7, SLC1A3, SMAD6, SMPD4, SPATA2, SRSF6, ST14, ST6GAL1, ST8SIA3, STK11, SYNGR3, SYNJ2BP, TK1, TLR2, TNIP2, TRADD, TRIM27, TSSK1B, TULP3, TYMS, TYRO3, UBXN8, UGT1A5, UPF1, UQCC3, USP15, VEGFB, VIL1, VLDLR, VPS4B, WNT7A, WNT9A, XPC, YBX1, YTHDF2, ZNF143, ZNF334, ZNF354A, ZNF705A

Column: mmc5.xlsx-h_all_v2022_1_Hs_symbols-Unnamed_847
Genes (191): ACO1, ACTR8, ADAMTS12, AMIGO1, ASB1, ASPH, ATM, ATP6V1E1, BCAR1, BCL2, BOD1, BORA, CAPZA2, CASP6, CASQ1, CASQ2, CCAR1, CCDC62, CCKAR, CCL21, CCN3, CCND2, CCNG1, CD244, CD36, CD84, CDC73, CDT1, CEACAM6, CNTN5, CSPP1, CWH43, DDIT4, DDX55, DEFB136, DNAJB14, DPF2, DYRK1B, EZR, F2, FAM110C, GAL, GNG2, GOSR1, GRAMD1B, H2AC20, H3-5, HAVCR2, HGS, HLA-DQB2, HSP90B1, HYAL2, IFNA4, IKZF5, IL36R, IMMP2L, INTS12, KCNE2, KCNS2, KIF1A, LAP3, LEO1, LHCGR, MAEL, MAPK12, MAPKAPK5, MAS1, MASTL, MBOAT7, MCM2, MED17, MEGF11, MMP9, MT-ND6, MYBL1, MYC, MYH10, MYH9, MZT1, NAP1L1, NARS2, NEDD4, NETO2, NEUROD1, NFIL3, NMNAT1, NR0B2, NR4A3, NTF3, NTRK1, NUCLEOLIN, NUDT19, ONECUT3, OR5D13, P2RY1, PDGFB, PDPK1, PEX1, PEX14, PFN2, PI4K2A, PIH1D1, PIM3, PLCD1, PLEKHF1, PML, PNPLA8, PNPT1, POLR2D, POU4F1, PRKCB, PRKN, PRR12, PSMC4, PSMC5, PSME3IP1, RAB17, RAB2B, RAN, RAP1GAP, RARRES1, RASAL3, RFX2, RGS2, RGS4, RHOA, RNF114, RNF126, RNF8, ROCK1, RPL11, RPS2, RPS4Y1, RRAGA, RTN4, SACK1D, SAXO6, SCN8A, SEC13, SEL1L, SERPING1, SLC15A3, SLC37A3, SLC4A5, SLIT1, SMAD7, SMURF1, SOX17, SPCS3, SRPK2, STAT2, STMN3, STX4, SV2A, SYT12, SYTL4, TCAF1, TECTA, TFB1M, THRAP3, TLL1, TMEM135, TMEM161A, TRIL, TRIM15, TRIM5, TRIM51, TRIM56, TRPM4, TUBGCP6, TYR, TYRO3, UBE2B, UGT1A9, USP27X, USP47, VEGFC, VRK3, VTN, WIZ, WNT11, WNT9B, XRCC1, YBX1, ZAP70, ZBED1, ZDHHC11, ZEB1, ZFP36L1, ZMIZ1, ZP3

Column: mmc5.xlsx-h_all_v2022_1_Hs_symbols-Unnamed_848
Genes (190): ABCE1, ABLIM1, ADAMTS12, ADCK1, AGMO, AIFM1, ANKS1B, APH1A, ARHGAP44, ARRDC4, ATL1, ATP1A4, BCAS3, BCAT1, BRMS1L, BTBD18, C4A, CCKBR, CCL24, CD33, CD81, CDC34, CDK5R2, CEMIP, CORO1B, CRBN, CRPPA, DAZ3, DBX2, DDO, DEFB134, DEGS1, DGKI, ERAP1, EXOC3L4, FGF18, FOXRED2, GDPD3, GNG2, GOLGA8B, GOLPH3, HAVCR2, HIF3A, HLA-DRA, IFNA10, IFNA5, IFT20, IFT25, IGSF21, IL23A, INTS3, KCNS3, KCNT1, KIAA1210, KRT17, LAG3, LTA, LZTS2, MAK, MAP1LC3A, MATK, MCM2, MCM3, MEAK7, MED25, MED27, MEGF10, METTL8, MIDN, MKKS, MMP12, MMP25, MOGAT2, MSRB1, MST1, MTTP, MYBL2, MYF6, MYLK, MYLK2, MYO1C, NAP1L2, NCK1, NDN, NEDD4, NEFL, NELFE, NETO1, NEUROD2, NFIX, NPM1, NR1D1, NSFL1C, NTF4, NTRK2, NTS, OR5D16, P2RY2, PAK2, PCID2, PDGFRA, PEX6, PGF, PGLYRP1, PICALM, PIK3C3, PIK3CA, PJA2, PLA2G6, PLCL1, PNPT1, PODXL, POU4F2, PPM1A, PPP2R3C, PPT1, PRKACA, PRKN, PRR5L, PSMC5, PTGES2, PTK2, PTPRA, RABEP2, RAET1L, RAP1GDS1, RARA, RASL10B, RB1, RBFOX1, RECQL5, RFC2, RGS4, RLN2, RNF146, ROGDI, ROS1, RPL26, RPS3, RPS5, SCG2, SCN9A, SDK2, SEC22B, SEL1L, SERPINB3, SFRP2, SHANK1, SLAMF1, SLC22A16, SLC4A7, SLC5A6, SLIT3, ST3GAL1, STK3, STXBP3, SUSD4, SYTL1, TBC1D7, TCF15, TFAP2A, THOC2, TLL2, TLR9, TMED5, TMEM175, TMSB4X, TNFRSF25, TRIM21, TRIM27, TRIM63, TSSK6, TUBAL3, TYROBP, UCN, UGT1A4, VLDLR, VTN, WARS1, WNT2B, WT1, XRCC2, ZC3H12A, ZDHHC3, ZFP62, ZFYVE19, ZNF143, ZNF701, ZNF793, ZNF8

Column: mmc5.xlsx-h_all_v2022_1_Hs_symbols-Unnamed_849
Genes (191): ABCC8, ACOD1, ACRBP, ACSF2, ACTR3B, AREL1, ARPC5L, ASIC2, ASPN, ASRGL1, ATP2B4, ATRX, AXL, BCL3, BCR, BID, BIRC7, BLM, BMP4, BMPR2, BRCA2, BRIP1, C4B, CABS1, CACNA1I, CADM3, CALCR, CAMP, CAPZB, CASP8, CASR, CCL1, CCND3, CCNG2, CHRNA10, CLEC3B, CLOCK, DAGLA, DAZ2, DEFB124, DENR, DLL4, EEFSEC, EFNA5, EIF2AK4, ENTPD5, ERFL, ERRFI1, FAM53C, FBXL18, FBXL20, FBXO11, FURIN, GHRL, GMIP, GOSR2, GRAMD1B, GZF1, H3-7, HAUS6, HEG1, HHIP, HLA-DRB1, HVCN1, IFITM5, IFNA6, IFT46, IKZF4, IL23A, KCNK4, KDM5A, KDR, LBR, LRAT, LRRK1, LSM10, LTF, MAP3K13, MAPT, MAZ, MBIP, MCM3, MCM4, MED7, METTL9, MMP13, MMP27, MT3, MTR, MYC, MYO1C, MYO9B, NAP1L3, NAPSA, NDP, NDUFAF2, NDUFC2, NEO1, NF1, NFKB1, NGFR, NKD2, NOSIP, NPLOC4, NPPA, NR2E1, NRP1, NTRK2, NTRK3, OR5W2, P2RY4, PDCL3, PF4, PFAS, PHB1, PID1, PIK3CB, PIK3R1, PITPNM2, POLR2E, PPFIA4, PPP1R9B, PRKCB, PTBP1, PTEN, PTPN6, PYGO2, RAB2B, RAB39B, RABEP1, RAD9A, RARB, RARRES1, RBM8A, RECQL4, RFC3, RGS2, RHEB, RIN3, RNF125, RNF146, RNMT, RPL30, RPS3, RPS3A, RPS6, SARNP, SAV1, SCN10A, SFXN3, SHARPIN, SLC2A1, SLC4A8, SMG9, SPHK1, ST3GAL2, STK4, SUDS3, TACO1, TCF21, TEKT3, TGFBI, THOC1, THSD4, THTPA, TM6SF2, TMED7, TMEM129, TNFSF18, TPPP3, TREM2, TRIM77, UBB, UCP2, UGT1A1, URI1, WAS, WDPCP, WEE1, WNT9B, XBP1, XRCC3, YBX3, ZC3H12A, ZC3H8, ZCWPW1, ZFAND5, ZFHX3, ZFYVE16, ZNF83, ZNFX1

Column: mmc5.xlsx-h_all_v2022_1_Hs_symbols-Unnamed_850
Genes (191): ABHD16A, ACE2, ACTC1, ADAM15, ADAMTS3, ADGRG6, AICDA, AIMP1, ARMC5, ATG13, ATL1, ATM, ATP1A1, ATP1A2, ATP1B1, ATP5F1C, ATP6V1G1, ATP8A2, ATP8B1, BAD, BCL3, BCL6, CACNA1H, CALM1, CAMK2N1, CAMLG, CAPRIN2, CASP8AP2, CAT, CCDC62, CCL2, CCNH, CD36, CDC42, CDK5RAP3, CEP295, CFP, CITED1, COA8, CORO7, CX3CL1, CYP4F2, CYRIB, DACT1, DEFB123, DOCK7, DPM3, EIF4E2, ELOVL1, FXR2, FZD1, GAL, H2BC18, HKDC1, HLA-DRB3, IFNA7, IKBKG, KAT14, KATNAL1, KATNAL2, KIR2DL1, KIRREL3, KRTAP19-1, LACTB2, LCAT, LRFN2, LY6E, MAP1LC3A, MAP9, MAPK9, MARK1, MCC, MCM4, MCM5, MTM1, MTRR, MYCN, MYO6, MYOC, NAB1, NAP1L4, NCK2, NCMAP, NDE1, NEK9, NEUROD2, NFKB2, NKX2-4, NPPC, NPSR1, NR1H4, NTN3, NTRK3, OAS1, OAZ3, OR8H2, OTULIN, P2RY6, PAEP, PAQR8, PDCD5, PHF1, PHIP, PIAS4, PIGZ, PIK3CD, PIK3R2, PITPNM1, PLCG1, POU4F1, POU5F1, PPFIA2, PPM1A, PRAM1, PRKCH, PSMB4, PTPN13, PTPRD, RAB11B, RAB1B, RAD17, RARG, RASA1, REEP2, RFC4, RGS4, RHOB, RIPK1, RNASE9, RNF14, RNF31, RNH1, ROCK1, RPL39, RPS4X, RPS6KA3, RPS7, RPTOR, RRAGC, SCNN1A, SDHAF2, SFTPD, SGK1, SH3GL1, SHARPIN, SLC15A3, SLC17A6, SLC25A28, SLC28A3, SLC2A4, SLURP2, SMIM22, SOCS2, SOX4, SPSB4, SSTR5, STIM2, STK11, SUPT6H, SURF4, SYNDIG1, TARS2, TBX20, TH, TMEM116, TNFAIP3, TNFAIP6, TREM1, TREM2, TSC1, TUBGCP6, TYROBP, UBE3A, UGT1A3, UNG, VPS35, WASHC3, WDR77, WNK4, WNT1, WNT3, WNT3A, WT1, XDH, XRCC4, YARS1, ZC3H12A, ZFP62, ZNF3, ZNF415, ZYX

Column: mmc5.xlsx-h_all_v2022_1_Hs_symbols-Unnamed_851
Genes (190): ABCG1, ACSF2, ACTB, ADAM23, ADAMTSL3, ADGRB1, ADISSP, AIF1L, AIMP1, ARHGAP45, ARMC2, ATP1A2, ATP1B2, ATP5MF, BANK1, BCL6, BIK, BPIFA1, BPY2, BST1, CACNA1G, CAMLG, CAPN1, CASQ1, CAV1, CCL3, CCN4, CCNB3, CD38, CD46, CFAP74, CHRNA9, CLEC7A, CLK4, CLSTN2, CPEB4, DDR1, DNAI4, DNAJC3, EBF2, EDC3, EDEM2, EEF1E1, ERCC6L, EXOC4, F2RL3, FOXB2, FOXJ2, FZD4, GHRL, GOLT1B, GOPC, GPR173, GRAMD1A, GZF1, HESX1, HGS, HLA-DRB4, HMGN5, HOOK1, IFITM1, IFNA8, IL33, INPP5K, ITGA10, ITGB1BP1, ITPKC, KIR2DL3, KRT19, LALBA, LCOR, LDHA, LGALS7B, LMX1A, LY9, LZTR1, MARK3, MCM5, MCM6, MGARP, MKKS, MKNK1, MMP15, MRPS2, MTM1, MUL1, MYC, MYF5, MYLK3, NAB2, NARS1, NASP, NCOR1, NDUFS3, NF1, NFATC1, NFX1, NKD2, NLRC5, NOD2, NPR1, NR1D2, NTNG2, OAS3, OR8H3, OXR1, P2RY11, P4HTM, PAF1, PAFAH1B1, PBXIP1, PCBP4, PCM1, PDCD2, PDGFRB, PECAM1, PFKFB1, PGC, PIK3CA, PIK3CG, PIP4K2A, PIWIL3, PKP3, PLA2G7, PLCG2, POLR2F, POU4F2, PPM1B, PPP1R12A, PRKCI, PSMF1, PTCH1, PTGDS, PTK6, PTPRH, PWP2, PYROXD1, RAD21, RASA2, RB1, RERE, RFC5, RIC8A, RIMBP3, ROR1, ROR2, RPL3, RPS4Y1, RPS6KA2, RPS6KB1, RPS7, RREB1, SCNN1B, SH3GL2, SH3GLB1, SHANK1, SIGIRR, SOCS3, SPPL2B, SRP9, ST3GAL4, TACR1, TAF9B, TBXT, TEK, THRB, TM9SF4, TMEM108, TNFRSF1B, TNFSF18, TNP2, TRIM63, TSC2, TYRP1, UBE2L6, UGP2, VDAC1, WLS, WNK3, WNT3, WNT4, WNT5A, XBP1, XRCC5, YY1, ZC3H12A, ZFP36L1, ZKSCAN3, ZNF606, ZNF805

Column: mmc5.xlsx-h_all_v2022_1_Hs_symbols-Unnamed_852
Genes (184): ABHD8, ABTB1, ACVR1, ACVR2A, ACVR2B, ADAM9, ADTRP, APH1A, ARID4A, ARID4B, ART3, ASB16, ATF3, ATF4, ATOH1, ATP5F1D, BACH1, BCAS3, BRD2, BTC, C3, C5, CAPG, CAPN3, CASQ2, CAV3, CCL3L1, CCNT1, CCRL2, CD14, CD180, CD1A, CDC14B, CDY1, CHD1L, CHFR, CHMP7, CLPP, COQ4, CSRNP1, DBF4B, DDR2, DEFB119, DIXDC1, DNAL1, ERAP2, FZD6, G0S2, GPHRA, H2BC12, HCN3, HES3, HLA-DRB5, HORMAD1, IFIH1, IFNB1, IFT52, IQGAP1, ISG15, ITGA8, KHSRP, KIF23, KIR2DL4, KRT31, LAMP1, LAMTOR1, LDHB, LDLRAD4, LRRK1, MAML2, MAP3K20, MAP6D1, MAPKAPK3, MARCHF5, MCM6, MCM7, MDK, MMP19, MTNR1B, MYF6, MYPN, NBL1, NCBP1, NCOR2, NDFIP1, NFATC1, NFATC4, NFYA, NHEJ1, NKX6-2, NLGN3, NLGN4X, NMB, NPR2, NUP155, OOEP, OR2A7, OR5T3, OR8U8, PARP14, PFKFB2, PGF, PIK3CG, PIK3R1, PIP4K2C, PKD1, PLD1, PNPLA3, POLR2G, PORCN, POU4F3, PPFIA3, PPP1R2, PPP1R9B, PRKD1, PROK2, PROM1, PSMB5, PTEN, PTGER3, PTK7, PTPRJ, RAD17, RAD51, RADX, RASGRF1, RDX, RFX5, RGS7, RNASEH2B, RNF20, ROR2, RPL3L, RPS15, RPS19, RPS5, RPS6KB1, RTN4, RTRAF, RYK, SAV1, SCAMP1, SCNN1D, SDC1, SENP7, SERPINC1, SGCD, SH3GL3, SHH, SLC22A16, SLC35B3, SLC35F6, SLC6A4, SLITRK2, SMO, SNX17, SPSB1, STAT3, STX7, TADA2A, TARS2, TBXAS1, TFAP2A, TIMP3, TMEM8B, TOP3A, TRAPPC13, UBR5, UGT8, USF1, USP11, VDAC2, VEZT, VPS36, WNT3A, WNT4, WNT5A, WNT7A, XK, XRCC5, YY1, ZBTB7A, ZFP36L1, ZKSCAN7

Column: mmc5.xlsx-h_all_v2022_1_Hs_symbols-Unnamed_853
Genes (185): AARSD1, ABHD17A, ABHD17B, ACAD10, AKIRIN2, AP4M1, ARHGAP31, ARRDC1, ATF4, ATP1A3, ATP1B3, AVP, BMP6, C3AR1, C5AR1, CABS1, CACHD1, CAPZA1, CARD9, CAT, CCL4, CD19, CDC14A, CDK5RAP1, CDK5RAP3, CEP295, CHCHD2, CLCA2, CLOCK, CNBP, COXFA4, CPTP, CSMD1, CUL3, CXCR2, DAZ4, DCLK1, DDX56, DNAJB9, DNAJC1, EIF4EBP3, FCN3, FKBP10, FMNL1, FZD8, FZR1, GARIN1B, GATAD2B, GMFG, GNPNAT1, GPR135, GRAMD1A, HAVCR2, HELT, HES2, HLA-E, HNF1A, HSD3B7, IFNE, JPH4, KCNK17, KCNK9, KIF21A, KIR2DS3, KLF7, KRT32, LACRT, LDHC, LMO3, LRRC49, LYN, MAS1, MBOAT4, MCM7, MDM2, METTL3, MN1, MRS2, MUC1, MYCBPAP, MYH9, MYNN, MYOZ2, MYPN, NCBP1, NCK1, NEFL, NEUROD1, NFKB1, NFYB, NIT2, NPY5R, NR2E1, NR4A2, NRP2, NUMA1, NUP54, OLFM2, OR5T1, OR8U9, PAK1IP1, PAK5, PFKFB3, PHB1, PID1, PIK3R2, PIN1, PLA2G3, PLD2, POLR2H, POU3F2, PRSS56, PTPRO, RAB7A, RAD51C, RAN, RASGRF2, RBBP4, RBFOX1, RENBP, RFXAP, RHAG, RNASEH2B, RNF34, RNF6, RNH1, ROGDI, RPL4, RPS20, RPS6KB2, RYR2, S100A7, SCNN1G, SDC4, SEC24C, SEMA5B, SERPINF1, SETSIP, SLA2, SLC22A16, SLC35H1, SLC4A9, SLC66A2, SLC7A1, SNAP25, SNX7, SPCS2, SPOCD1, STAT3, STAT5B, SYK, SYNJ1, SYNPO2L, TAAR5, TAF10, TBPL1, TCEA1, TFAP2B, TLN2, TNFRSF14, TP53, TRAPPC12, TRIM41, TRIM5, TRIM61, TVP23B, UBA5, UGGT2, USF2, USP16, USP9X, VEGFA, VIT, VPS51, WDR59, WNT7A, WNT7B, YES1, YWHAB, YWHAH, ZFHX3, ZNF304, ZNF592, ZNF622, ZNF723

Column: mmc5.xlsx-h_all_v2022_1_Hs_symbols-Unnamed_854
Genes (182): AADAT, ABHD6, ACTB, ADAM17, AGRN, ANKRD9, ANXA8L1, AP3B1, ARHGAP24, ARHGEF7, ARK2C, ATAT1, ATL2, AURKB, BABAM2, BDKRB1, CANX, CAPN3, CASP8, CCDC134, CCL2, CCL5, CCND1, CCNT1, CCNT2, CD1B, CDK10, CEP83, CLK4, COLQ, DEFB112, EEF1E1, EFL1, EIF3A, ESPN, FBXL15, FXR1, GDPD2, GPRC5A, HCN3, HLA-F, HMGN3, IDNK, IFNG, KCTD16, KIF15, KIR2DS4, KRT33A, LDLR, LGALS9C, LGMN, LIN28A, LOXL3, LPIN2, LY6D, MDM2, MDM4, ME1, MESP1, MGARP, MPO, MS4A1, MSH2, MUS81, MVK, MYO6, NAIP, NCK1, NCK2, NDP, NDUFA1, NEDD4, NELL2, NEUROD1, NEUROD2, NFE2L2, NFYC, NGF, NGLY1, NOS1, NRP1, NTF3, NUMB, NUP93, OR51T1, OR8K1, OR9G9, PAQR8, PDGFD, PFKFB4, PGM5, PHIP, PIH1D1, PKD1, PLCZ1, PLEK, PNPLA3, POLR2I, POU6F1, PPP1R7, PPP1R9A, PROK2, PSMD10, PTCH1, PTK2, PTPRS, RAB11FIP1, RAB3D, RAD51B, RARA, RBBP7, RGN, RHCE, RIN2, RIPK2, ROBO1, RPL5, RPS6, RPS7, S100A7, S100A8, SASH3, SCIN, SDCBP, SERPINB9, SERPINE1, SFRP1, SH2D1A, SHB, SHH, SIX4, SLC12A8, SLC22A17, SLC25A18, SLC44A4, SLC7A14, SLC8A1, SMAD3, SMYD3, SOD1, SPDYE3, SRGAP2B, ST3GAL3, STX18, STYXL1, TAF11L2, TAL1, TAOK3, TGFA, TMED9, TMEM106B, TMEM63A, TNF, TOMM20, TPH1, TRAPPC12, TRH, TRIM27, TRIM72, TRIM75, UBE2Q2, UNC119B, USP5, VEGFA, VHL, VIM, VPS16, VTCN1, WDR18, WDR83OS, WNT10B, WRAP53, XK, YWHAH, ZC3H8, ZCCHC3, ZDHHC9, ZFP36, ZFP36L2, ZNF395, ZNF91, ZW10

Column: mmc5.xlsx-h_all_v2022_1_Hs_symbols-Unnamed_855
Genes (183): AGAP5, ANHX, ANO1, ANO8, APOL1, ARHGEF5, ATAD5, AURKA, BAG3, BDKRB2, BUB3, CADPS2, CALHM2, CALR, CAPZA2, CARD11, CASP3, CASR, CAV2, CAV3, CCDC136, CCL3, CCL7, CD44, CFAP410, CGN, CHMP1B, CPTP, CXCL12, DNAAF19, DOCK10, DRC2, EEF1A1, EIF3B, EIF4ENIF1, EMC2, ENPP1, ERMN, FADD, FAM50A, FBXO11, FCGR2C, FMNL1, FXR1, GPRC5A, HLA-G, HOPX, IER3IP1, IFNK, IL20, IRS2, ISY1, KCNK16, KIR2DS5, KMO, LBP, LEP, LGR5, LHX1, LIN28A, LPAR2, MAP3K1, MARCHF9, MATK, MBTPS2, MDM4, MECP2, MED1, MED12, MESP1, MPV17, MPV17L2, MSH4, MUC16, MYC, MYOD1, NDUFA2, NECTIN1, NEDD4, NEUROG1, NF1, NFKB1, NFKBID, NGFR, NHLH1, NKX3-1, NOS2, NR2C1, NTRK1, NUCKS1, NUCLEOLIN, NUDT21, NUP58, OR51A4, OR5M9, PALM, PCNT, PCSK4, PDHX, PFKL, PGAM2, PID1, PIEZO1, PIGR, PJVK, PKD2, PLGLB2, PLN, POF1B, POLR2J, POR, PPARA, PPP1R10, PPP1R8, PRKAR1B, PRKCD, PRKCZ, PTEN, PTGS2, PTPN1, RAD51D, RAE1, RARS1, RBL1, RCVRN, RGS2, RHBDF1, RHD, RHEB, RNF113A, ROBO1, ROBO2, ROBO4, RPL6, RPS6KA1, RPS8, RPS9, RUFY1, S100A9, SAFB2, SALL1, SALL4, SAP130, SCYL1, SEPTIN2, SERPINE2, SHC1, SLC11A1, SLC25A37, SLC8A3, SMURF2, SNX9, SOCS2, SOD2, SPAG6, SPDYE2, SRD5A3, SRSF4, ST8SIA1, STRADA, TACO1, TAF7, TARBP2, TBX1, TET1, TGFB1, TMEM214, TRIM5, TRPA1, TRPM2, TTLL2, TUB, TUBA8, USP11, USP42, USP9Y, VAMP3, VIL1, VLDLR, VNN1, WNT11, ZBTB16, ZNF622
